Gene lists read by software from the paper's tables and supplementary files (Rummagene). Names were converted to human gene symbols, whatever the organism studied; row order is not kept.

Genes (17): TNFSF13B VEGFA NPM1 TGFB1 TGFB3 SMAD1 FOS NR3C1 ACTB SPTAN1 SOD2 HNRNPA2B1 MAD2L1 INHBA MYCN EZR XYLT2
Column: nihms-991064.nxml--Gene
Caption: were ranked for their total number of connections or molecular interactions within the network (**Table 5**)  Quantification of node connections in top networksSPTAN1EZRP13KAlpha cateninAlpha acteninTGFB1INHBATMP2RNA polymerase IIHistone h3SOD2VEGFMAD2L1MYCNNPM1ACTBSERPINE 1NR3C1IgGNF-kB (complex)TNFSF13Bpl3k (complex)TGF betaTGFB3BMP-4ERK1/2SMAD1FOSSOSTUNHNRNPA2B1SnRNPNNRNPA1

Paper: PMC6474664
